Paper: PMC10517904
Source: Rummagene, which extracts columns of genes from supplementary tables. Genes are given as human symbols even where the study used another organism, and not in the table's order.

Column: 10528_2023_Article_10343.nxml--Gene
Caption: and ICOS were positively correlated with CD80 and had the largest co-expression coefficients (Table **2**)  Correlation between 10 known genes and CD80 expression (LUAD + normal, N = 594)MARCH1TFECPTPRCTLR4CLEC4ARGS18CD84CYBBGPR65ICOS
Genes (10): CD84, CLEC4A, CYBB, GPR65, ICOS, MARCHF1, PTPRC, RGS18, TFEC, TLR4
